Gene lists read by software from the paper's tables and supplementary files (Rummagene). Names were converted to human gene symbols, whatever the organism studied; row order is not kept.

Genes (609): AARS1, ABCF1, ACADVL, ACAT1, ACLY, ACP1, ACTL6A, ACTN4, ACTR1A, ACTR2, ADAR, ADH5, AFG3L2, AGL, AHCY, AHSA1, AIFM1, AIMP1, AIMP2, AKR1B1, AKR1C3, ALB, ALDH7A1, ALDOA, ALDOC, ALPI, ALYREF, ANXA1, ANXA11, ANXA2, ANXA5, ANXA6, AP2B1, APOA2, APRT, ARF4, ARF5, ASS1, ATAD3A, ATAD3B, ATL3, ATP1A1, ATP2A2, ATP5F1A, ATP5F1B, ATP5F1C, ATP5MF, ATP5PB, ATP5PO, ATP6V1A, ATP8A1, AZGP1, BASP1, BLMH, BUB3, BZW2, C18orf63, CACYBP, CALD1, CALR, CALU, CAND1, CANX, CAPRIN1, CAPZA1, CAPZB, CAVIN1, CBR1, CCT2, CCT3, CCT4, CCT5, CCT6A, CCT7, CCT8, CD2BP2, CDC37, CDC5L, CDK1, CFL1, CKAP4, CKB, CLIC1, CLTC, CLU, COPA, COPB1, COPE, COPG1, CPS1, CRTAP, CS, CSE1L, CSRP1, CTNND1, CTSD, CTTN, CUL4A, CYB5R3, CYP8B1, DARS1, DCD, DDOST, DDX1, DDX17, DDX3X, DDX5, DDX6, DHX15, DHX30, DHX9, DIRAS2, DIS3, DLAT, DLD, DLST, DNAJA1, DNM1L, DNM2, DPM1, DPYSL2, DSC1, DSG1, DSP, DYNC1H1, EEF1B2, EEF1D, EEF1E1, EEF1G, EEF2, EFTUD2, EHD1, EHD2, EIF2S1, EIF2S2, EIF2S3, EIF3A, EIF3B, EIF3D, EIF3F, EIF3G, EIF3H, EIF3I, EIF3L, EIF4A1, EIF4A3, EIF4G2, ELAVL1, EMD, ENO1, EPHX1, EPRS1, ERGIC1, ERLIN2, ERP29, ESYT1, ETF1, ETFA, ETFB, EWSR1, FAF2, FARSB, FASN, FASTKD4, FBXO22, FDPS, FEN1, FH, FKBP4, FLNA, FLNB, FLOT1, FLOT2, FSCN1, FUBP1, FUS, G3BP1, G3BP2, G6PD, GALK1, GANAB, GAPDH, GAPDHS, GARS1, GART, GDI2, GLS, GLUD1, GNL3, GOT2, GPI, GRN, GRPEL1, GRSF1, GSPT2, GSR, GSTK1, GSTM3, GSTP1, GTF2I, H1-5, H4C1, HADHA, HADHB, HBA1, HDAC2, HDGF, HINT1, HK1, HLA-A, HNRNPA1, HNRNPA2B1, HNRNPA3, HNRNPAB, HNRNPC, HNRNPD, HNRNPF, HNRNPH1, HNRNPH3, HNRNPK, HNRNPL, HNRNPM, HNRNPR, HNRNPU, HNRNPUL1, HNRNPUL2, HSD17B4, HSDL2, HSP90AA1, HSP90AB1, HSP90B1, HSPA1A, HSPA4, HSPA4L, HSPA5, HSPA8, HSPA9, HSPB1, HSPD1, HSPH1, HYOU1, IARS1, IDH1, IDH2, IDI1, IGF2BP1, IGF2BP3, ILF2, ILF3, IMMT, IMPDH2, IPO4, IPO5, IPO7, IQGAP1, ITGB1, JUP, KARS1, KHDRBS1, KHSRP, KIF5B, KLC1, KLHL22, KPNA2, KPNB1, KRT1, KRT10, KRT14, KRT16, KRT17, KRT18, KRT2, KRT5, KRT6A, KRT6B, KRT7, KRT78, KRT8, KRT9, LAMP1, LANCL1, LARS1, LDHA, LDHB, LGALS3, LGALS3BP, LMAN1, LMNA, LMNB1, LONP1, LRPPRC, LRRC59, MAGEB2, MAGED2, MAP2K2, MAP4, MARCKS, MARS1, MAT2A, MATR3, MCM3, MCM4, MCM5, MCM6, MCM7, MDH1, MDH2, MRGBP, MRI1, MRPS27, MSH2, MSN, MT-CO2, MTHFD1, MVP, MYH9, MYL6, MYO1E, NAMPT, NAP1L1, NCLN, NDUFA9, NDUFS1, NIBAN2, NNMT, NONO, NPEPPS, NPM1, NSDHL, NSUN2, NUCLEOLIN, OXA1L, OXSR1, P4HB, PA2G4, PABPC1, PABPC4, PAFAH1B2, PAICS, PARP1, PCBP1, PCBP2, PCMT1, PCMTD1, PCNA, PDCD6, PDHA1, PDHB, PDIA3, PDIA4, PDIA6, PELO, PFKM, PFKP, PFN1, PGAM1, PGK1, PHB1, PHB2, PHGDH, PIP, PKM, PLIN3, PLOD2, PMS1, PON2, PPA1, PPIA, PPIB, PPP2R1A, PPP2R2A, PRDX1, PRDX2, PRDX3, PRDX4, PRDX6, PRKCSH, PRKDC, PRMT5, PRPF19, PRSS1, PSAT1, PSMA1, PSMA4, PSMA5, PSMA7, PSMB2, PSMB5, PSMC1, PSMC2, PSMC3, PSMC4, PSMC5, PSMC6, PSMD1, PSMD11, PSMD13, PSMD14, PSMD2, PSMD3, PSMD4, PSMD5, PSMD6, PSMD7, PSMD8, PTBP1, QARS1, RAB10, RAB14, RAB1A, RAB2A, RAB5A, RAB5C, RAB7A, RACK1, RAN, RANBP1, RARS1, RBBP7, RBM14, RBM39, RBMX, RCC2, RDH11, RDX, RHOG, RNH1, RPL10, RPL10A, RPL11, RPL12, RPL13, RPL13A, RPL14, RPL15, RPL17, RPL18, RPL18A, RPL19, RPL21, RPL22, RPL23, RPL23A, RPL24, RPL27, RPL27A, RPL28, RPL3, RPL31, RPL32, RPL34, RPL35, RPL35A, RPL36, RPL38, RPL4, RPL5, RPL6, RPL7, RPL7A, RPL8, RPL9, RPLP0, RPLP1, RPLP2, RPN1, RPS10, RPS11, RPS13, RPS14, RPS15, RPS15A, RPS16, RPS17, RPS18, RPS19, RPS2, RPS20, RPS23, RPS24, RPS25, RPS26, RPS3, RPS3A, RPS4X, RPS5, RPS6, RPS7, RPS8, RPS9, RPSA, RRM1, RTCB, RTN4, RTRAF, RUVBL1, RUVBL2, S100A4, S100A9, SAR1A, SDHA, SELENBP1, SEPTIN2, SEPTIN7, SERBP1, SERPINB1, SERPINB6, SERPINH1, SF3B1, SF3B3, SFPQ, SFXN1, SFXN3, SHMT2, SLC1A5, SLC25A1, SLC25A13, SLC25A24, SLC25A3, SLC25A5, SLC25A6, SLC3A2, SLC7A5, SMC2, SND1, SNRPD3, SNTB2, SPCS3, SQOR, SRM, SRP14, SRP68, SRPRA, SRPRB, SRSF1, SRSF3, SRSF6, SRSF7, SSR1, SSR4, STAT1, STIP1, STOML2, STRAP, SUB1, SYNCRIP, TAGLN2, TALDO1, TARDBP, TARS1, TBR1, TCP1, TES, TFG, TFRC, THRAP3, TIAL1, TKT, TMCO1, TMPO, TNPO1, TOMM40, TOR1AIP2, TPI1, TPM3, TRAP1, TRIM21, TRIM29, TRIM68, TRIP13, TSLIG3A, TST, TUBA1C, TUBA4A, TUBB, TUBB3, TUBB4B, TUBB6, TUFM, TXNDC5, TXNRD1, U2AF2, UBA1, UGP2, UPF1, UQCRC1, UQCRC2, VAPA, VARS1, VCL, VCP, VDAC1, VDAC2, VDAC3, VIM, VPS35, WARS1, XPO1, XPOT, XRCC5, XRCC6, YARS1, YBX1, YBX3, YWHAB, YWHAE, YWHAG, YWHAQ, YWHAZ
Column: 41419_2025_8393_MOESM5_ESM.xlsx-CYP8B1-Gene

Genes (433): ABCF1, ACAT1, ACLY, ACTN4, AGL, AHCY, AIMP1, AIMP2, AKR1B1, ALB, ALDOA, ALYREF, ANXA1, ANXA2, AP2B1, AP2M1, APOA2, ARF4, ARG1, ARL1, ASS1, ATAD3A, ATAD3B, ATL3, ATP1A1, ATP5F1A, ATP5F1B, ATP5F1C, ATP5PB, ATP6V1A, ATP8A1, AZGP1, BAG2, BLMH, BZW2, C1QA, C4A, CACYBP, CALR, CALU, CAND1, CANX, CAPRIN1, CAPZB, CAT, CAVIN1, CCT2, CCT3, CCT4, CCT5, CCT6A, CCT7, CCT8, CDC5L, CDK1, CFL1, CKAP4, CLTC, COLGALT1, COPA, COPB1, CPS1, CSE1L, CTNND1, CTSD, CTTN, DARS1, DCD, DCTN2, DDOST, DDX1, DDX17, DDX3X, DDX5, DDX6, DHX15, DHX9, DIRAS2, DLAT, DLD, DLST, DNAAF5, DNAJA1, DPM1, DSC1, DSG1, DSP, DYNC1H1, ECH1, EEF1B2, EEF1D, EEF1E1, EEF1G, EEF2, EIF2S1, EIF2S2, EIF2S3, EIF3A, EIF3B, EIF3F, EIF3I, EIF3L, EIF4A1, EIF4A3, ELAVL1, ENO1, EPRS1, ERP29, ETF1, EWSR1, FASN, FBXO22, FDPS, FEN1, FH, FLG2, FLNA, FLNB, FLOT1, FLOT2, FSCN1, FUS, G3BP1, G3BP2, G6PD, GANAB, GAPDH, GAPDHS, GARS1, GART, GDI2, GLS, GLUD1, GNL3, GOT2, GPI, GRN, GSDMA, GSR, GSTP1, GTF2I, H1-5, H4C1, HADHA, HADHB, HINT1, HLA-A, HNRNPA1, HNRNPA2B1, HNRNPA3, HNRNPAB, HNRNPC, HNRNPDL, HNRNPF, HNRNPH1, HNRNPH3, HNRNPK, HNRNPM, HNRNPR, HNRNPU, HNRNPUL1, HSP90AA1, HSP90AB1, HSP90B1, HSPA1A, HSPA4, HSPA5, HSPA8, HSPA9, HSPB1, HSPD1, HSPH1, HYOU1, IARS1, IGF2BP1, ILF2, ILF3, IQGAP1, JUP, KHSRP, KLHL22, KLK14, KPNA2, KPNB1, KRT1, KRT10, KRT14, KRT16, KRT17, KRT18, KRT2, KRT4, KRT5, KRT6A, KRT6B, KRT7, KRT78, KRT8, KRT9, LANCL1, LDHA, LDHB, LGALS3BP, LMNA, LMNB1, LONP1, LRRC59, LYZ, MAGEB2, MAP2K2, MARS1, MATR3, MCM3, MCM5, MCM7, MDH2, MRI1, MSN, MT-CO2, MTHFD1, MYH9, MYOF, NAMPT, NAP1L1, NCCRP1, NDUFA9, NONO, NPEPPS, NPM1, NSUN2, NUCLEOLIN, P4HB, PA2G4, PABPC4, PAICS, PARP1, PCBP1, PCBP2, PCMT1, PCMTD1, PCNA, PDHA1, PDHB, PDIA3, PDIA6, PFKP, PFN1, PGAM1, PGK1, PHB1, PHB2, PHGDH, PIP, PKM, PON2, PPIA, PPIB, PPP2R2A, PRDX1, PRDX2, PRDX3, PRDX4, PRDX6, PRKDC, PRPF19, PRSS1, PSMA1, PSMA5, PSMA6, PSMB6, PSMC3, PSMC4, PSMC5, PSMC6, PSMD11, PSMD13, PSMD14, PSMD2, PSMD3, PTBP1, QARS1, RAB10, RAB5A, RAB5C, RAB7A, RACK1, RAN, RANBP1, RARS1, RBM39, RBMX, RCC2, RHOG, RPL10, RPL10A, RPL11, RPL12, RPL13, RPL13A, RPL14, RPL15, RPL17, RPL18, RPL18A, RPL19, RPL21, RPL22, RPL23, RPL23A, RPL24, RPL27, RPL27A, RPL28, RPL29, RPL3, RPL31, RPL32, RPL34, RPL35, RPL35A, RPL36, RPL4, RPL5, RPL6, RPL7, RPL7A, RPL8, RPL9, RPLP0, RPLP1, RPLP2, RPN1, RPS10, RPS11, RPS12, RPS13, RPS14, RPS15, RPS15A, RPS16, RPS17, RPS18, RPS2, RPS20, RPS23, RPS24, RPS25, RPS26, RPS3, RPS3A, RPS4X, RPS5, RPS6, RPS7, RPS8, RPS9, RPSA, RRM1, RSL1D1, RTCB, RTN4, RTRAF, RUVBL1, RUVBL2, S100A8, S100A9, SEMG1, SEPTIN2, SERBP1, SERPINB12, SERPINB3, SERPINB6, SERPINH1, SF3B3, SFPQ, SFXN1, SHMT2, SLC1A5, SLC25A1, SLC25A11, SLC25A24, SLC25A3, SLC25A5, SLC25A6, SLC3A2, SLC7A5, SND1, SNRPD3, SRP14, SRSF3, SSR3, STOML2, SYNCRIP, TAGLN2, TARDBP, TARS1, TBR1, TCP1, TFG, TFRC, THRAP3, TKT, TLN1, TMCO1, TMEM33, TPI1, TRIM21, TRIM68, TUBA4A, TUBB, TUBB3, TUBB4B, TUBB6, TUFM, UBA1, UGP2, UQCRC1, UQCRC2, VARS1, VCL, VCP, VDAC2, VDAC3, XPO1, XRCC5, XRCC6, YARS1, YBX1, YTHDF2, YWHAE, YWHAG, YWHAQ, YWHAZ
Column: 41419_2025_8393_MOESM5_ESM.xlsx-IgG-Gene

Genes (181): ARGFX, ATF2, BARX2, CLOCK, CREB1, E2F2, E2F4, E2F6, E2F8, EGR1, EGR2, EGR3, EGR4, EN2, ETV3, ETV4, FEZF2, FOSL2, FOXA1, FOXA2, FOXA3, FOXB1, FOXC1, FOXC2, FOXD1, FOXD2, FOXD3, FOXE1, FOXF2, FOXG1, FOXI1, FOXK1, FOXK2, FOXL1, FOXO4, FOXO6, FOXP1, FOXP3, FOXP4, FOXS1, GATA2, GATA4, GATA5, GATA6, GBX1, HEY1, HOXB13, IKZF1, IRF6, IRF7, KLF1, KLF10, KLF11, KLF12, KLF14, KLF16, KLF2, KLF3, KLF4, KLF6, KLF7, KLF9, LIN54, LMX1B, MAF, MAFK, MAZ, MEF2A, MEF2B, MEF2C, MEF2D, MEIS1, MGA, MZF1, NEUROD1, NFIB, NFIC, NFIX, NFKB2, NFYA, NHLH1, NKX6-3, NR1I2, NR1I3, NR2C2, NR2F1, NR4A1, NR4A2, OTX2, PATZ1, PAX3, PBX1, PHOX2B, POU6F1, POU6F2, PRDM1, PRDM9, PROP1, REL, RELA, RFX1, RFX2, RFX3, RFX5, RFX7, SIX1, SIX2, SNAI3, SOX4, SOX8, SP1, SP2, SP3, SP4, SP8, SP9, SPDEF, SPIB, SPIC, SREBF1, SREBF2, STAT3, TBX18, TCF12, TCF4, TEAD1, TEAD2, TEAD3, TEAD4, TFAP2A, TFAP2B, TFAP2C, TFDP1, TGIF2LX, TGIF2LY, THRA, THRB, TRPS1, TWIST1, YY2, ZBTB12, ZBTB14, ZBTB24, ZBTB6, ZBTB7B, ZBTB7C, ZFP14, ZFP42, ZIC4, ZKSCAN1, ZKSCAN5, ZNF135, ZNF140, ZNF148, ZNF184, ZNF189, ZNF213, ZNF24, ZNF257, ZNF281, ZNF317, ZNF341, ZNF343, ZNF354A, ZNF416, ZNF460, ZNF524, ZNF610, ZNF652, ZNF677, ZNF682, ZNF692, ZNF701, ZNF708, ZNF740, ZNF75D, ZNF768, ZNF770, ZNF816, ZNF85, ZSCAN21
Column: 41419_2025_8393_MOESM6_ESM.csv--FIMO_JASPAR

Genes (469): ADNP, AFF1, AFF4, AGO1, AGO2, AHR, AR, ARID1A, ARID2, ARID4B, ASCL1, ASCL2, ASF1A, ASH2L, ATF1, ATF3, ATF7IP, ATRX, BARX1, BARX2, BCHE, BCL11A, BCL11B, BCL3, BCL6, BCOR, BMAL1, BMI1, BRD2, BRD3, BRD4, BRD9, BRPF3, CBFA2T3, CBFB, CBX3, CBX8, CCND2, CDK12, CDK7, CDK8, CDK9, CDKN1B, CEBPA, CEBPB, CENPA, CHD2, CHD4, CHD7, CHD8, CLOCK, CNOT3, CREB1, CREB5, CREBBP, CREM, CRTC2, CSNK2A1, CTBP1, CTBP2, CTCF, CTCFL, CUL4A, CXXC1, DCP1A, DMAP1, DNMT3B, DPF2, DRAP1, E2F1, E2F2, E2F4, E2F6, E2F8, EBF1, EED, EGR1, EGR2, EGR3, ELF1, ELF3, ELL2, EMSY, EN1, EP300, EP400, ERG, ESR1, ETS1, ETS2, ETV1, ETV2, ETV5, ETV7, EZH2, FEZF1, FGFR1, FIP1L1, FLI1, FOS, FOSL2, FOXA1, FOXA2, FOXK1, FOXK2, FOXM1, FOXO1, FOXP1, FUS, GABPA, GABPB1, GATA1, GATA2, GATA3, GATA4, GATA6, GATAD1, GATAD2A, GATAD2B, GCM2, GLIS1, GLIS2, GLIS3, GREB1, GRHL1, GRHL2, GRHL3, GTF2F1, GTF3C2, H2AZ1, HCFC1, HDAC1, HDAC2, HDAC6, HDGFL3, HEXIM1, HEY1, HIF1A, HIF3A, HIRA, HMGXB4, HNF1B, HNF4A, HNRNPC, HNRNPK, HNRNPL, HNRNPLL, HNRNPUL1, HOXB13, HOXC9, HSF1, IKZF1, IKZF3, IKZF5, INSR, INTS11, INTS12, INTS13, IRF1, IRF2, IRF3, IRF4, IVNS1ABP, JMJD6, JUN, JUNB, JUND, KAT8, KDM1A, KDM2B, KDM3A, KDM4B, KDM4C, KDM5A, KDM5B, KDM6A, KLF1, KLF10, KLF11, KLF12, KLF13, KLF15, KLF16, KLF3, KLF4, KLF5, KLF6, KLF8, KLF9, KMT2A, KMT2B, KMT2C, LARP7, LDB1, LEF1, LIN9, LMO1, MAF, MAFK, MAX, MAZ, MBD2, MBD3, MBD4, MBL2, MBTPS2, MCM7, ME1, ME3, MECOM, MED12, MED26, MEF2A, MEF2B, MEN1, MITF, MIXL1, MLLT1, MLLT3, MLXIP, MNT, MTOR, MUC22, MXD3, MXI1, MYB, MYBL2, MYC, MYCN, MYOD1, NAB2, NANOG, NBN, NCAPH2, NCOA1, NCOA4, NCOR1, NELFA, NELFE, NEUROD1, NFATC1, NFATC3, NFE2, NFIA, NFIC, NFKB1, NFKB2, NFKBIZ, NFRKB, NFYA, NFYB, NFYC, NIPBL, NKX2-1, NONO, NOTCH1, NR1H3, NR2F1, NR2F2, NR2F6, NR3C1, NRF1, NUP153, OGG1, OLIG2, ORC2, OTX2, PADI2, PATZ1, PAX2, PAX5, PBX1, PBX3, PCBP1, PCF11, PCGF2, PDX1, PEX2, PGR, PHF8, PIAS1, PITX3, PKNOX1, PML, POU2F1, POU2F2, POU3F2, POU5F1, PPARG, PRDM9, PRMT1, PTBP1, RAD21, RAG2, RARA, RARG, RB1, RBBP4, RBBP5, RBFOX2, RBL2, RBM22, RBM25, RBPJ, RCOR1, RCOR2, REL, RELA, RELB, REST, RFX1, RFX2, RFX3, RFX5, RING1, RNF2, RORC, RUNX1, RUNX1T1, RUNX2, RXRA, SALL3, SAP130, SAP30, SCML2, SETDB1, SFPQ, SIN3A, SIN3B, SIRT1, SIRT6, SIX5, SMAD1, SMAD2, SMAD3, SMAD4, SMAD5, SMARCA2, SMARCA4, SMARCA5, SMARCB1, SMARCC1, SMARCE1, SMC1A, SMC3, SNIP1, SON, SOX17, SOX2, SOX4, SOX8, SOX9, SP1, SP140, SP2, SP3, SP4, SP5, SPI1, SREBF1, SREBF2, SRF, SRSF1, SRSF3, SRSF7, STAG2, STAT1, STAT2, STAT3, STAT5A, STAT5B, STAT6, SUMO1, SUMO2, SUPT16H, SUPT5H, SUZ12, TAF1, TAF15, TAF3, TAF7, TAL1, TARDBP, TBL1XR1, TBP, TBX2, TBX21, TBXT, TCF12, TCF3, TCF4, TCF7L1, TCF7L2, TEAD1, TEAD4, TET2, TFAP2A, TFAP2C, TFAP4, TFDP1, THAP11, TLE3, TOP1, TP53, TP53BP1, TP63, TRIM24, TRIM28, TRPS1, U2AF1, U2AF2, UPF1, USF1, USF2, USP7, VDR, VEZF1, WDR5, WT1, XBP1, XRCC4, XRCC5, YAP1, YY1, YY2, ZBTB11, ZBTB14, ZBTB17, ZBTB24, ZBTB26, ZBTB40, ZBTB42, ZBTB48, ZBTB7A, ZBTB7B, ZEB1, ZFP64, ZFP91, ZFX, ZGPAT, ZHX1, ZHX2, ZIC5, ZMYM3, ZMYND8, ZNF10, ZNF134, ZNF143, ZNF148, ZNF24, ZNF263, ZNF280A, ZNF281, ZNF3, ZNF350, ZNF436, ZNF444, ZNF467, ZNF48, ZNF511, ZNF580, ZNF652, ZNF701, ZNF76, ZNF8, ZNF83, ZNF92, ZSCAN22, ZXDC
Column: 41419_2025_8393_MOESM6_ESM.csv--GTRD

Genes (470): ACTR5, ADNP, AFF1, AHR, AR, ARID2, ARID4A, ARID4B, ARID5B, ASCL1, ASCL2, ASH2L, ASXL1, ASXL2, ATF1, ATF3, ATF4, ATRX, BAHCC1, BAP1, BARX1, BATF, BCL11A, BCL11B, BCL3, BCL6, BCOR, BCORL1, BHLHE40, BMI1, BRD2, BRD3, BRD4, BRD9, BRPF3, BUB3, CBFB, CC2D1A, CCND2, CCNT2, CDK8, CDK9, CDKN1B, CDYL2, CEBPA, CEBPB, CEBPG, CHAMP1, CHD1, CHD2, CHD4, CHD8, CIC, CNOT3, CPSF2, CPSF4, CREB1, CREBBP, CRTC2, CRY1, CSDE1, CTCF, CTCFL, DIDO1, DLX6, DMAP1, DMTF1, DPF2, DRAP1, DZIP1, E2F1, E2F3, E2F4, E2F5, E2F6, EBF1, EEA1, EGR1, EGR2, ELF1, ELF3, EMSY, EP300, ERG, ESR1, ESRRA, ETS1, ETV3, ETV5, ETV6, EZH2, FEZF1, FGFR1, FLI1, FOS, FOSL2, FOXA1, FOXA2, FOXM1, FOXP4, GABPA, GABPB1, GATA1, GATA2, GATA3, GATAD1, GLIS1, GLIS2, GMEB1, GRHL3, GTF2E2, GTF2F1, GTF2I, HCFC1, HDAC1, HDAC2, HES4, HIC1, HIVEP1, HLTF, HMGN3, HMGXB3, HMGXB4, HNF1A, HNF1B, HNF4A, HNF4G, HNRNPC, HNRNPLL, HOXA3, HOXA4, HOXA5, HOXA6, HOXB13, HSF1, ID3, IKZF1, IKZF2, IKZF3, IKZF4, ILF3, ING2, ING5, INSM2, INTS12, INTS13, INTS3, IRF1, IRF3, IRF4, JDP2, JUN, JUND, KAT6A, KAT6B, KDM1A, KDM2A, KDM2B, KDM4A, KDM4C, KDM5A, KDM5B, KDM6A, KLF1, KLF10, KLF11, KLF13, KLF14, KLF16, KLF17, KLF3, KLF4, KLF5, KLF7, KLF8, KLF9, KMT2A, KMT2B, KMT2C, KMT2D, L3MBTL2, LCORL, LDB1, LEF1, LIN54, LIN9, MAX, MAZ, MBD5, MEAF6, MED1, MED12, MED13, MED26, MGMT, MNT, MNX1, MTA2, MTOR, MXD3, MXI1, MYB, MYBL2, MYC, MYCN, MYF5, MYOCD, NABP2, NAIF1, NANOG, NCBP1, NCOA6, NCOR1, NELFA, NELFCD, NELFE, NEUROD1, NFATC3, NFIA, NFIB, NFIC, NFIL3, NFKB1, NFKB2, NFYA, NFYB, NFYC, NIPBL, NKRF, NOTCH1, NPM1, NR0B2, NR1H3, NR2C1, NR2C2, NR2F1, NR2F2, NR2F6, NR3C1, NRF1, NRL, OGT, OTX2, OVOL3, PATZ1, PAX5, PAX8, PBRM1, PBX3, PBX4, PCBP1, PGR, PHF20, PHF21A, PHF8, PIAS1, PITX1, PKNOX1, POGZ, POLR2C, POU2AF1, POU2F1, POU2F2, PRAME, PRDM6, PROSER1, QRICH1, RAD21, RAG2, RARA, RBBP5, RBBP7, RBFOX2, RBL2, RBM22, RBM25, RBPJ, RCOR1, RELA, RELB, REST, RFX1, RFX3, RFX5, RFXAP, RNF2, RUNX1, RUNX1T1, RUNX2, RUVBL2, RXRA, RXRB, SAP130, SAP30, SCRT2, SIN3A, SIX4, SKIL, SMAD3, SMAD5, SMARCA4, SMARCC1, SMC1A, SNIP1, SON, SOX5, SP1, SP2, SP3, SP4, SP5, SP7, SPEN, SPI1, SREBF2, SRF, SS18, SS18L1, SSRP1, STAG2, STAT1, STAT3, STAT5A, SUMO2, SUPT5H, TAF1, TAF2, TAF3, TAF7, TAF9B, TAL1, TBP, TBX21, TCF12, TCF25, TCF7, TCF7L2, TEAD1, TEAD4, TET1, TET2, TFAP2A, TFAP4, TFDP1, TFDP2, THAP9, TIGD6, TLX3, TOX4, TP53, TP53BP1, TRIM25, TRIM28, TWIST1, U2AF2, UBP1, UBR5, USP7, VEZF1, WAS, WDR5, WDR77, WT1, YEATS4, YWHAZ, YY1, YY2, ZBED4, ZBTB10, ZBTB20, ZBTB24, ZBTB25, ZBTB38, ZBTB40, ZBTB43, ZBTB46, ZBTB7A, ZBTB7B, ZBTB9, ZFHX2, ZFP2, ZFP37, ZFP69B, ZFP82, ZFP91, ZFY, ZGPAT, ZHX2, ZMYM2, ZMYM3, ZNF10, ZNF143, ZNF148, ZNF189, ZNF2, ZNF205, ZNF213, ZNF217, ZNF225, ZNF230, ZNF263, ZNF276, ZNF280B, ZNF281, ZNF296, ZNF317, ZNF324, ZNF335, ZNF350, ZNF382, ZNF391, ZNF394, ZNF395, ZNF414, ZNF430, ZNF431, ZNF441, ZNF483, ZNF485, ZNF501, ZNF511, ZNF524, ZNF543, ZNF547, ZNF556, ZNF561, ZNF574, ZNF580, ZNF583, ZNF605, ZNF607, ZNF609, ZNF610, ZNF614, ZNF619, ZNF623, ZNF629, ZNF652, ZNF660, ZNF678, ZNF687, ZNF691, ZNF692, ZNF703, ZNF709, ZNF71, ZNF710, ZNF76, ZNF766, ZNF772, ZNF776, ZNF777, ZNF784, ZNF8, ZNF816, ZNF83, ZNF839, ZNF843, ZNF865, ZNF883, ZNF891, ZNF92, ZSCAN16, ZSCAN21, ZSCAN26, ZSCAN30, ZSCAN31, ZSCAN4, ZXDB, ZXDC
Column: 41419_2025_8393_MOESM6_ESM.csv--ChIP_Atlas

Paper: PMC12876879
